Paper: PMC13715897
Source: Rummagene, which extracts columns of genes from supplementary tables. Genes are given as human symbols even where the study used another organism, and not in the table's order.

Column: media-5.xlsx-Supp_Table_4_qPCR_primers-Supplementary_Table_4_qRT-PCR_primer_information
Genes (11): ELF3, ELN, AMIGO3, CLMN, ARID5A, ADAMTS2, KIT, C4B, GAPDH, F3, GREM1

Column: media-6.xlsx-DEGs_all_p_0_05_FC_2-Gene_name
Genes (375): MUC20, KIAA0040, SFR1, GCNT3, ZNF521, U2AF1, SULT1A4, SETD9, NBL1, FBLN2, PCSK9, WFS1, UACA, KLB, CPT1B, C17orf107, CNIH3, LRRC32, EPHX2, SLC16A11, MMP1, SLC10A7, SNAI2, PHOSPHO1, OBSCN, TMEM126B, PLCL1, PRDM1, CRACR2B, ABI3BP, QRICH2, RARA, MAMDC4, DLEC1, GBGT1, KCNK3, FRG1, POPDC3, RAPGEFL1, LPCAT2, AMN1, NOX5, ATP8B3, SCIN, ANKRD65, ATP2A2, CACNA1G, WDR97, CARNMT1, INPP5J, SMURF2, BGLAP, PCK1, NLGN4X, FRMD6, GNG10, PLCD4, IGF2BP1, ATG4C, NTM, CETN3, ZSWIM9, DSEL, ANPEP, DMTN, BEND6, ADCY6, MFRP, RALA, BICC1, ADAMTSL4, BPGM, GREM1, RASSF5, KLHL30, DEPTOR, APC2, OLFM2, LRRC56, STC2, SEMA7A, RDH10, TNK1, SPOCK1, C4B, CLEC18C, CCR10, SLX1B, ROBO3, ZGLP1, BEX1, FARSB, SCARF1, HCAR1, DNAI3, SCX, SARDH, MESP1, ARRB1, PROB1, SH3KBP1, KIT, IRF7, ADAMTS2, SLCO1C1, GPR68, LIPG, WHRN, FNDC1, SLC6A4, MEX3B, COL1A1, ACCS, ADGRL2, PARD6A, EMILIN1, NEIL1, LRIF1, TMEM266, CA9, CX3CL1, RAB27B, HLA-A, LENG8, CTSK, SLC35G6, NDUFAF4, STK32B, ELF3, ZNF423, PMCH, RAB26, PAQR6, TMEM178A, AK6, AMIGO3, AMH, CLMN, EFNA1, ESM1, CTHRC1, ACKR4, NOXA1, PCDH9, UCHL3, CYP2D7, SLFN12, CCDC17, ADAM12, ITGA11, PDLIM3, PCDHGB6, ELN, ARHGEF37, GABRE, PALM, CSE1L, SACK1E, CITED4, REC8, BATF2, FAP, DSCC1, C11orf96, ABTB2, MACIR, FGFR2, GTF3C6, WNT4, CDK6, ITPR1, HSF4, CRISPLD2, ERFE, SCNN1D, TRPM3, PLXNB3, CDHR5, NPAS1, SCN3A, P2RY11, DCN, MYO1B, ARHGEF10L, RHOD, TSPAN11, LRRC24, BRINP1, RAD18, TMEM200B, IGF2BP3, SPTBN5, AK5, LHFPL4, CAPN12, RBP1, LOC102724560, KALRN, CEND1, CHRM2, RFC4, ITPKB, ANO7, C22orf15, RNF150, C1orf115, ABCA7, A2M, DPYSL2, CORO6, RHPN1, TRIM73, NBEAL2, RIMBP3B, CENPQ, TCEAL9, ABI3, PITPNM2, KCTD12, MPP7, NR4A1, PILRB, GNG2, MN1, LRP4, GPBAR1, SCN2B, MSANTD1, PRRT2, CRLF1, NAV3, DUSP1, CHRM3, FIBIN, GUCY2F, COL5A1, TMEM97, ADSS1, HECW2, IFITM1, PCBP3, PLIN4, TSTD1, CKAP2, SYT12, RGL3, DHRS13, NEDD4, PLEKHH1, LPXN, PCNA, DUSP11, HR, ZWILCH, PLEKHG3, ALPK2, VCAN, PATL2, MSL3B, BRICD5, ESPNL, STAT5A, OLFM1, AGT, IFI6, RNF207, SDR42E1, VWA1, SPARCL1, FIGNL1, CTSH, PI16, SCART1, RECK, FAM131A, COLGALT2, ARID5A, FZD9, RPS6KL1, FBXO24, SPON2, PYGM, PLPP2, GAL3ST3, S1PR3, GPR39, KCNJ8, ZGRF1, ZNF485, GNAI3, DDI2, SNX18, DKK1, RWDD4, LRRC2, PCDH10, MARCHF4, MYO1D, ADGRL1, THNSL1, LAT, PPFIA4, INA, HBB, FERMT1, TNXB, NPIPA9, PKD1, SLC14A1, THAP1, EBF1, EMILIN2, CELSR2, RPL17-C18orf32, ZNF600, F3, TRPM4, SYCE1L, VWA7, ARL15, SPAG4, CBX3, LAMA5, OLFML2B, MYH7B, NPIPA7, EPHB6, LACC1, IER5L, SACK1H, MUC5B, GPATCH11, RAB11FIP1, STAM, GBP3, IL1B, CCDC85C, HBG1, C4A, CYGB, CAPS, TNS4, TMPRSS2, HELZ2, SYNGR3, SCUBE3, ENOX1, KRCC1, RND2, SEC14L6, SSR3, KCNK15, NGEF, CCDC122, CSDC2, HLA-C, PGGHG, MST1, MTERF3, SLFNL1, TEX30, ISG20, STK17B, SEMA4G, PPP1R12B, ALPK3, LCAT, C20orf144, UNC5C, ACOT11, VEPH1, HTD2, SH3TC1, ZNF709, UNC13D

Column: media-6.xlsx-DEGs_all_p_0_05_FC_2-Hgnc_id
Genes (371): ADAMTSL4, MFRP, FBXO24, PGGHG, APC2, THNSL1, RFC4, MYO1D, AMN1, RHOD, PATL2, TNS4, SPAG4, CA9, REC8, PILRB, MST1, STK17B, PCSK9, SPOCK1, CEND1, CTSH, TNXB, DNAI3, IRF7, SSR3, NBEAL2, ESM1, ARHGEF37, MTERF3, NDUFAF4, CORO6, PDLIM3, MN1, ANKRD65, OBSCN, CCDC17, SCN3A, NLGN4X, DUSP1, SETD9, GABRE, MUC5B, HSF4, FRMD6, SLCO1C1, DEPTOR, ZSWIM9, PPFIA4, PRRT2, GTF3C6, GUCY2F, ROBO3, EBF1, RPS6KL1, CKAP2, TMEM126B, PMCH, SCN2B, CDK6, FAM131A, NPIPA9, SYT12, ITPKB, MPP7, A2M, RASSF5, RECK, LRP4, U2AF1, SLFNL1, TSPAN11, NPIPA7, NAV3, LRRC2, DMTN, BGLAP, PCDHGB6, KIT, SH3KBP1, NPAS1, HBG1, DUSP11, VEPH1, ARHGEF10L, AMIGO3, TSTD1, BPGM, CAPN12, FIGNL1, SLC14A1, BATF2, ABCA7, MARCHF4, OLFM1, EMILIN1, CRLF1, KLHL30, TMEM266, CAPS, ACOT11, NGEF, TMEM200B, RIMBP3B, TRIM73, NEDD4, OLFML2B, ISG20, INA, QRICH2, GBGT1, PCK1, STK32B, HCAR1, STAT5A, SMURF2, EPHX2, LCAT, CACNA1G, SEMA4G, BICC1, SYCE1L, NBL1, PARD6A, PPP1R12B, MYO1B, INPP5J, TMPRSS2, RNF207, DCN, SLC16A11, SNX18, KIAA0040, RHPN1, ZNF709, PALM, ADAM12, IGF2BP1, F3, ITGA11, ESPNL, SEMA7A, FBLN2, PLEKHG3, HLA-A, ATG4C, C17orf107, CSDC2, FZD9, C22orf15, ZNF485, RALA, WFS1, ZWILCH, LPCAT2, HECW2, BEND6, SYNGR3, HELZ2, FRG1, CYGB, PAQR6, PKD1, MESP1, ATP8B3, GNG2, OLFM2, TNK1, P2RY11, BEX1, FARSB, TRPM3, IGF2BP3, GAL3ST3, LRRC56, EFNA1, ALPK2, ABI3BP, TEX30, FIBIN, CARNMT1, LAMA5, KCNK3, NOX5, RPL17-C18orf32, ZNF521, CCR10, SEC14L6, SLFN12, SH3TC1, PI16, KCTD12, CNIH3, RARA, ELF3, LACC1, PLCL1, CYP2D7, RAB27B, LIPG, GCNT3, FNDC1, ZNF423, SLC6A4, AGT, LAT, ARID5A, ANO7, LPXN, SCARF1, GNAI3, ANPEP, CX3CL1, AK6, KRCC1, VCAN, RGL3, ELN, CPT1B, ITPR1, IER5L, PLPP2, PRDM1, CENPQ, HBB, CELSR2, STAM, RAB26, RND2, MEX3B, PLCD4, CHRM2, SPTBN5, CETN3, EPHB6, POPDC3, FERMT1, HLA-C, SCX, GPR39, ADCY6, TMEM97, NEIL1, SLX1B, SACK1H, PITPNM2, SDR42E1, BRICD5, SCART1, SCUBE3, WDR97, S1PR3, ADGRL1, ARL15, ADSS1, TCEAL9, GBP3, FGFR2, C11orf96, CCDC122, AMH, UACA, KCNJ8, LENG8, PYGM, IL1B, COL1A1, C1orf115, TRPM4, ADGRL2, ABTB2, ENOX1, CBX3, VWA7, KLB, RBP1, KALRN, DLEC1, GREM1, STC2, MYH7B, MUC20, IFITM1, PLXNB3, CDHR5, CCDC85C, PCNA, DKK1, AK5, NOXA1, ERFE, CLMN, IFI6, ZNF600, RNF150, SPARCL1, ATP2A2, ZGRF1, CRACR2B, CHRM3, CLEC18C, UCHL3, RAB11FIP1, SACK1E, NR4A1, SCNN1D, BRINP1, SCIN, UNC5C, DSCC1, GPR68, RWDD4, LRRC32, MAMDC4, C4A, COLGALT2, PLIN4, CSE1L, CTSK, LRRC24, C4B, DHRS13, THAP1, SLC35G6, FAP, UNC13D, SARDH, ACCS, PLEKHH1, GNG10, SFR1, MMP1, PCDH9, ARRB1, HR, RDH10, SLC10A7, EMILIN2, TMEM178A, DPYSL2, DSEL, COL5A1, ADAMTS2, SNAI2, GPBAR1, GPATCH11, RAPGEFL1, LRIF1, LHFPL4, PCDH10, ACKR4, WNT4, CTHRC1, CITED4, PROB1, VWA1, ABI3, ZGLP1, KCNK15, C20orf144, MACIR, HTD2, NTM, ALPK3, MSANTD1, WHRN, PHOSPHO1, RAD18, CRISPLD2, SPON2, MSL3B

Column: media-6.xlsx-DEGs_upregulated_in_GTM-Gene_name
Genes (213): ITPKB, RND2, EMILIN1, RHPN1, CX3CL1, ADAMTSL4, PKD1, PMCH, DMTN, C1orf115, CCDC17, CRACR2B, ISG20, NOX5, NPIPA9, FAM131A, QRICH2, RARA, UNC13D, FGFR2, ALPK3, DLEC1, HBG1, OBSCN, APC2, PDLIM3, NLGN4X, NPIPA7, WHRN, ADSS1, CYP2D7, GAL3ST3, STAT5A, ATP2A2, ACOT11, TMEM266, AGT, ELF3, IFI6, ACCS, CITED4, C4A, SLFNL1, KALRN, TRPM4, PATL2, CAPN12, C20orf144, C22orf15, LAT, KLB, TNK1, PCBP3, PPFIA4, ATP8B3, IL1B, TRIM73, HLA-A, MUC20, MST1, MPP7, IRF7, BRINP1, GUCY2F, MYH7B, FBXO24, IFITM1, CCDC85C, LRRC24, LCAT, SARDH, SDR42E1, NOXA1, C4B, PGGHG, HELZ2, NBEAL2, CTSH, PILRB, VWA1, SYNGR3, PYGM, HTD2, RNF207, SULT1A4, SEMA4G, LHFPL4, LAMA5, IER5L, SCARF1, CA9, PLCD4, BATF2, SCX, PLEKHG3, SACK1E, P2RY11, RAB11FIP1, AMIGO3, PLXNB3, SLC16A11, RHOD, ANKRD65, RBP1, ITPR1, AMH, A2M, TSTD1, NEIL1, GBGT1, CAPS, SCART1, C17orf107, SLC35G6, SLX1B, PLIN4, SYT12, EFNA1, RGL3, NBL1, HSF4, ESPNL, CEND1, SH3TC1, LENG8, ABTB2, DHRS13, PAQR6, SCNN1D, ARID5A, WFS1, CSDC2, MSANTD1, RAB26, DUSP1, EPHB6, TNS4, GPBAR1, PLEKHH1, ADCY6, S1PR3, RDH10, PITPNM2, PCK1, NR4A1, CCR10, GPR39, FZD9, ANO7, SCN2B, PRRT2, MUC5B, PPP1R12B, BGLAP, SPTBN5, WNT4, CDHR5, CLEC18C, MAMDC4, CLMN, RPS6KL1, VWA7, LRRC56, NGEF, HBB, KCNJ8, CHRM3, HLA-C, ABCA7, KLHL30, FIBIN, SPAG4, TMEM200B, KCNK3, UNC5C, ADGRL1, MESP1, RAPGEFL1, CELSR2, BRICD5, SYCE1L, ARHGEF10L, GABRE, RNF150, TMPRSS2, SEC14L6, ERFE, INPP5J, WDR97, CORO6, U2AF1, TMEM178A, KIAA0040, ROBO3, SACK1H, PARD6A, PROB1, ZGLP1, ZSWIM9, PCDHGB6, REC8, SLCO1C1, HCAR1, ARHGEF37, TRPM3, MFRP, C11orf96, HR, CPT1B, EPHX2, RASSF5, SPARCL1, LOC102724560

Column: media-6.xlsx-DEGs_upregulated_in_GTM-Hgnc_id
Genes (210): SLC35G6, A2M, NBL1, SPAG4, HBG1, SYCE1L, RBP1, LHFPL4, RARA, EPHB6, PPFIA4, BGLAP, GBGT1, PARD6A, ANKRD65, HR, ABTB2, IER5L, ITPR1, CX3CL1, CELSR2, SYT12, U2AF1, LAT, TRPM4, CLMN, SLC16A11, FAM131A, VWA1, LRRC24, CORO6, NPIPA7, ALPK3, ISG20, TSTD1, HSF4, ANO7, CTSH, ACOT11, RHOD, FBXO24, PKD1, SCNN1D, WHRN, TRPM3, FIBIN, AMIGO3, CCR10, TMEM266, RND2, PATL2, S1PR3, SACK1E, SLFNL1, MSANTD1, BATF2, BRINP1, UNC13D, MESP1, GABRE, KLB, REC8, PGGHG, ATP8B3, DHRS13, IFI6, SCART1, RPS6KL1, SYNGR3, LAMA5, UNC5C, TMEM178A, PLIN4, ADSS1, CCDC17, VWA7, RAPGEFL1, BRICD5, C20orf144, CHRM3, RAB26, RAB11FIP1, AMH, LCAT, NEIL1, PPP1R12B, PITPNM2, DLEC1, C4A, WNT4, ELF3, HLA-A, ADCY6, MAMDC4, PYGM, OBSCN, IL1B, LRRC56, ABCA7, C11orf96, GUCY2F, HELZ2, PCK1, ARHGEF10L, MUC20, WDR97, GPBAR1, C4B, NOX5, EPHX2, SEC14L6, RDH10, KALRN, ADGRL1, TMEM200B, SCX, TNS4, MPP7, NR4A1, NOXA1, RHPN1, HCAR1, GPR39, ERFE, CYP2D7, NLGN4X, GAL3ST3, C17orf107, RGL3, CA9, SEMA4G, MFRP, FZD9, PLEKHG3, PMCH, SDR42E1, CDHR5, RNF207, DMTN, PLEKHH1, ADAMTSL4, ROBO3, FGFR2, ARID5A, ZSWIM9, SPARCL1, ITPKB, PROB1, EMILIN1, CITED4, SLX1B, SCN2B, ESPNL, IFITM1, INPP5J, ACCS, TRIM73, CCDC85C, CAPS, SACK1H, SPTBN5, STAT5A, PAQR6, CSDC2, ZGLP1, AGT, PLCD4, HTD2, DUSP1, ATP2A2, SARDH, SLCO1C1, EFNA1, PRRT2, KCNK3, CEND1, SH3TC1, TNK1, NGEF, CPT1B, QRICH2, P2RY11, MUC5B, IRF7, HLA-C, TMPRSS2, NPIPA9, ARHGEF37, NBEAL2, CRACR2B, MST1, MYH7B, APC2, LENG8, WFS1, KIAA0040, C1orf115, CLEC18C, CAPN12, PLXNB3, PILRB, RASSF5, SCARF1, PDLIM3, C22orf15, RNF150, HBB, PCDHGB6, KCNJ8, KLHL30

Column: media-6.xlsx-DEGs_upregulated_in_NTM-Gene_name
Genes (162): COL5A1, ZNF600, NDUFAF4, SCIN, DUSP11, FAP, SLC6A4, FRG1, ATG4C, PRDM1, MARCHF4, KCTD12, ABI3, PCSK9, PI16, ITGA11, SCUBE3, UACA, BEX1, OLFM1, AK5, COLGALT2, THNSL1, SPON2, UCHL3, DNAI3, DSCC1, ALPK2, ESM1, MSL3B, CSE1L, DEPTOR, MYO1D, LACC1, ARRB1, CTSK, GNG10, STK17B, EBF1, SMURF2, SSR3, PCDH9, ZNF521, RIMBP3B, ADAMTS2, DSEL, ARL15, IGF2BP1, ADGRL2, IGF2BP3, BEND6, INA, PHOSPHO1, TSPAN11, AMN1, ACKR4, ABI3BP, ELN, CRISPLD2, CNIH3, FBLN2, VCAN, LRP4, CTHRC1, LPXN, TEX30, RAB27B, CDK6, LRRC32, RAD18, ZNF485, RFC4, FARSB, FERMT1, TCEAL9, ADAM12, THAP1, NEDD4, GCNT3, RPL17-C18orf32, TMEM126B, ZGRF1, TNXB, SEMA7A, GPR68, PLCL1, SLFN12, MYO1B, FIGNL1, KRCC1, CETN3, ZNF709, CYGB, GNAI3, KCNK15, DCN, DDI2, HECW2, SLC14A1, OLFML2B, SFR1, NPAS1, LIPG, OLFM2, PCNA, CRLF1, PLPP2, ZNF423, STK32B, VEPH1, GPATCH11, KIT, CCDC122, F3, CHRM2, FNDC1, PALM, MEX3B, CENPQ, SETD9, DKK1, BICC1, CARNMT1, TMEM97, SNX18, MACIR, GTF3C6, SNAI2, GBP3, BPGM, RWDD4, DPYSL2, ANPEP, MMP1, POPDC3, SLC10A7, LPCAT2, STC2, RECK, FRMD6, STAM, CACNA1G, CKAP2, AK6, SH3KBP1, MTERF3, LRRC2, ZWILCH, NTM, SCN3A, MN1, PCDH10, RALA, GNG2, LRIF1, NAV3, GREM1, EMILIN2, CBX3, SPOCK1, ENOX1, COL1A1

Column: media-6.xlsx-DEGs_upregulated_in_NTM-Hgnc_id
Genes (161): POPDC3, MYO1D, PCNA, GNG10, EBF1, COLGALT2, THAP1, SMURF2, SLC14A1, DPYSL2, IGF2BP1, SCIN, NAV3, LIPG, PALM, GTF3C6, TEX30, ABI3, DCN, RAB27B, PI16, MN1, EMILIN2, ARL15, HECW2, RECK, ADAMTS2, CNIH3, ZNF600, KCNK15, F3, FIGNL1, GREM1, CACNA1G, LRIF1, BICC1, CYGB, SPOCK1, SNX18, BPGM, BEND6, SLC10A7, ELN, RALA, MTERF3, LACC1, SLFN12, MARCHF4, ESM1, SCN3A, CTSK, NPAS1, CETN3, RPL17-C18orf32, DKK1, NDUFAF4, FARSB, SCUBE3, AK5, ENOX1, NEDD4, ATG4C, ZNF521, FNDC1, MYO1B, TSPAN11, STK32B, GPR68, SNAI2, GBP3, SPON2, MMP1, LRRC32, LRP4, RFC4, CRLF1, CKAP2, VCAN, ADGRL2, SLC6A4, STK17B, OLFML2B, ACKR4, CSE1L, COL1A1, FRG1, RAD18, IGF2BP3, DNAI3, STAM, UACA, ZWILCH, GCNT3, DSCC1, MSL3B, PLPP2, PHOSPHO1, RWDD4, ITGA11, THNSL1, KCTD12, FAP, ALPK2, SFR1, AMN1, CRISPLD2, OLFM1, SETD9, GNG2, ZNF709, SEMA7A, KRCC1, STC2, ZNF423, PLCL1, CTHRC1, COL5A1, ANPEP, PCDH10, ARRB1, INA, SSR3, TMEM97, CBX3, SH3KBP1, LRRC2, FBLN2, TCEAL9, FRMD6, PCSK9, AK6, ZGRF1, TMEM126B, GNAI3, ABI3BP, ZNF485, GPATCH11, MACIR, NTM, PCDH9, CCDC122, OLFM2, DSEL, CHRM2, TNXB, LPXN, DEPTOR, KIT, UCHL3, BEX1, DUSP11, ADAM12, VEPH1, RIMBP3B, FERMT1, CENPQ, CARNMT1, CDK6, PRDM1, MEX3B, LPCAT2
